Paper: PMC8848964
Source: Rummagene, which extracts columns of genes from supplementary tables. Genes are given as human symbols even where the study used another organism, and not in the table's order.

Column: 13075_2022_2740_MOESM1_ESM.docx-1-Alternative_name
Caption: were enrolled in this study from Zhongshan Hospital, Fudan University, Shanghai, China, between January **1**  Additional file 1: Supplementary Figure 1. Flow chart depicting the study design. Supplementary Figure 2. Gating strategies in flow cytometry for peripheral immune subsets analysis. Supplementary Figure 3. Results of chemokine array in the present study. Supplementary Figure 4. Vascular infiltration in patients with TAK. Supplementary Figure 5. Peripheral cytokine levels and their correlation with chemokine levels in patients with TAK. Supplementary Figure 6. Correlations between chemokines and disease activity markers in patients with TAK. Supplementary Figure 7. Correlations among different chemokines and changes in their levels after treatment. Supplementary Table 1. Clinical characteristics of the patients included for vascular tissue examination. Supplementary Table 2. Key functions of the five major chemokines
Genes (30): CCL19, CXCL9, CXCL5, XCL1, CXCL10, CXCL17, CCL5, CCL28, CCL2, RARRES2, CCL26, IL16, CXCL11, CCL18, CCL20, CCL22, CCL17, CCL1, CX3CL1, PF4, CCL14, CXCL16, MDK, CXCL1, CCL7, CXCL12, PPBP, CCL15, CCL21, CXCL8
